Paper: PMC2714263
Gene lists read by software from the paper's tables and supplementary files (Rummagene). Names were converted to human gene symbols, whatever the organism studied; row order is not kept.

Column: v1.xml-Table_1-Effect_of_15_min_20_mM_EtOH_exposure
Genes (14): NOX4, PRKCA, KCNMB1, HDAC5, SYNJ1, TGFBR2, DRD2, GABRB2, CACNB1, KCNMB2, PPARA, NPY2R, CLOCK, KCNJ2
